Gene lists read by software from the paper's tables and supplementary files (Rummagene). Names were converted to human gene symbols, whatever the organism studied; row order is not kept.

Genes (15): CARD11, CRLF3, GPC1, JAK2, JMJD6, MAP2K3, MAP2K4, MAPK8IP3, NLRC3, PDGFA, PTGER4, SMURF1, SOX14, ST6GAL1, UNC13D
Column: main.nxml--Unnamed_1
Caption: relevant are in a broad agreement with those that were found previously in S15 (**Table 4**)  Summary of the sensitivity analysis for all traitsP19EPHB1GPC1KLHL6PROCRSOX14ST6GAL1CARD11IL9RMAP2K3MAPK8IP3NLRC3PDGFAPRKCBSMURF1SOCS1TNFRSF13BTRAF7CRLF3FOXJ1ITGB4JMJD6MAP2K4SPHK1UNC13DJAK2PTGER4

Genes (8): CRLF3, ITGB4, MAP2K4, MAPK8IP3, PROCR, PTGER4, SPHK1, TRAF7
Column: main.nxml--Group

Genes (12): FOXJ1, GPC1, IL9R, JMJD6, MAP2K4, MAPK8IP3, PDGFA, PTGER4, SMURF1, SPHK1, ST6GAL1, TNFRSF13B
Column: main.nxml--Stage_1

Genes (26): CARD11, CRLF3, EPHB1, FOXJ1, GPC1, IL9R, ITGB4, JAK2, JMJD6, KLHL6, MAP2K3, MAP2K4, MAPK8IP3, NLRC3, PDGFA, PRKCB, PROCR, PTGER4, SMURF1, SOCS1, SOX14, SPHK1, ST6GAL1, TNFRSF13B, TRAF7, UNC13D
Column: main.nxml--Gene

Paper: PMC7704721
